Gene lists read by software from the paper's tables and supplementary files (Rummagene). Names were converted to human gene symbols, whatever the organism studied; row order is not kept.

Genes (52): AKAP8 ALDH9A1 ALDOC C1R CBX4 COL6A1 COLGALT1 CREBL2 CTSH DAZAP1 DVL2 ELAVL1 EXOSC10 FAM171B FAM3C FCGBP FGFRL1 FURIN FXYD5 GALNT2 GJA1 KPNA2 LAMC1 LMNA LOXL2 LPCAT2 MMP14 MYD88 NONO PCOLCE PDIA4 PDLIM7 PLOD3 PLS3 PLXDC2 PPP1R1B PTBP1 RAB3GAP2 S100A13 SERPINH1 SFPQ SLC4A7 SMPD4 TCF12 TENT5A TFDP2 TGFBI TRIM24 TUBB TWSG1 UGDH VSIR
Column: 41467_2024_54182_MOESM1_ESM.pdf-14-gene

Genes (52): ACIN1 ACSL4 ARHGEF2 ATL3 ATP6V1A B3GNT2 BHLHE41 BIN1 CAMK2D CAPRIN2 CAVIN1 COL6A2 CPQ CSRP1 CTSZ DPP10 EFNB2 ELK3 FAM20C FKBP10 HLA-DPB1 HLA-DQB1 HLA-DRB1 HNRNPH1 INTS3 LAIR1 LAMB2 MESD MLLT11 MTA1 NPEPL1 OSBPL3 P3H1 P4HB PCGF3 PHF19 PIK3R1 PLOD1 PROSER1 PTPRC RICTOR RIN2 RMND5A SLC12A7 SLC16A3 STOM TBXAS1 THRA TLR4 VEZF1 ZNF274 ZYX
Column: 41467_2024_54182_MOESM1_ESM.pdf-14-gene_1

Genes (53): ADD3 ALCAM ANXA1 ANXA4 AP3M1 ATL1 B3GNT9 BCL3 CDCA5 CHSY1 CYBRD1 DKC1 DNAJC9 FGF1 FNDC3B FUBP1 FZD1 GMPS HNMT IL13RA1 INTS11 IQGAP1 LILRB4 LRRC8D LYN MCM7 MICALL2 NBPF15 NCALD NEIL2 PCGF2 PHACTR4 PLCXD1 PTGDS RIN3 RNF144A RNPS1 RPS6KA5 S100A16 S100A4 SDC4 SHOC2 SPOCD1 SPRED2 SPRY2 SRPK1 SUCLG2 SYTL2 TJAP1 TMEM248 TRIM28 TRIP6 ZNF711
Column: 41467_2024_54182_MOESM1_ESM.pdf-14-gene_2

Genes (51): ABHD15 ACAP3 AQP1 ARHGAP18 CASP7 CLU CSNK2A1 CTSB CYSTM1 DPYD DPYSL4 EEIG2 EHD2 ELAVL2 EPC1 EZH2 F13A1 GALNT15 GLIPR1 HES6 HNRNPD IL4R KIF21B LITAF MARCKSL1 MEX3A MFSD1 MYO1C PABPN1 PDPN PHACTR3 PLEKHB1 PTPN9 PYGL RAB40B RBM14 RELB SAT1 SLA SLC25A37 SLC44A1 SNRPD3 SNX32 SOX11 SOX4 TAGLN2 TNFAIP2 TNR TRADD TRIP10 TRO
Column: 41467_2024_54182_MOESM1_ESM.pdf-14-gene_3

Genes (52): ACSL3 AIFM2 AMOTL2 ANXA2 ATAD3B ATP6AP2 BHLHE40 C1RL CADM2 CD163 CDC5L CEBPD CHI3L1 CHI3L2 CHURC1 CYB5B DHPS ELOVL2 EMP1 ENPP4 ETV5 FCHSD2 FMNL1 FOXK2 FZD7 GPR173 HEBP1 HLA-DQA1 KANK2 KIF2C LIG3 NKIRAS2 NRP1 PIPOX POLD4 PPP1R3B PRR3 PTK7 PTPN18 RETREG1 RIN1 RNF135 RSBN1L SERPING1 SETDB1 SHROOM2 SIX5 SMARCB1 SOX6 STRIP1 TUT4 XPO5
Column: 41467_2024_54182_MOESM1_ESM.pdf-14-gene_4

Genes (27): AEBP1 ALG3 CCT5 CIRBP COL1A1 COL3A1 CYB5R1 DCN FAM174B HDGF HLA-DPB1 HMGA1 LRP1 LUM MAGED2 MCM7 MXRA8 NASP PCNA SERPINF1 SF3B6 SPARC TMSB10 TPI1 UQCRH XBP1 YWHAZ
Column: 41467_2024_54182_MOESM1_ESM.pdf-21-gene

Genes (27): C1R CCL5 CEBPB COL1A2 COL5A1 COL6A3 CORO1A EHD2 EMILIN1 ERBB3 EVL GSTP1 HSPD1 HTRA1 IGFBP4 ILF2 JAK3 KDM4B LAMB2 LIMD2 MRPS5 PLOD1 SDC1 SOD2 STMN1 TUBB WFS1
Column: 41467_2024_54182_MOESM1_ESM.pdf-21-gene_1

Genes (27): ANTXR1 BIRC5 CD37 CD6 CD79A COTL1 CST3 CTSC DEK GAPDH HID1 HLA-DMB IL32 KPNA2 LOXL1 LTB MCM6 POSTN RHOB SERBP1 SF3B3 SLC44A4 SNRPD1 TFF3 TLE3 TMPO TSC22D3
Column: 41467_2024_54182_MOESM1_ESM.pdf-21-gene_2

Genes (27): AGR2 AR ARSG C1S CD27 CDC123 CSTB DCAF13 GATA3 HLA-DQA1 HMGB2 ITGB5 IVD KLF2 LDHB MLPH MMP2 MRPL37 REEP5 RNF166 RRM2 SLC39A6 SNRPG TMEM123 TOP2A ZG16B ZNF703
Column: 41467_2024_54182_MOESM1_ESM.pdf-21-gene_3

Genes (27): BTG2 CD7 CDC25B CDT1 CXXC5 ENO1 FOXM1 LRRC32 MCM3 MSN MYBL2 PAICS PFKP PIM2 PSMB2 RANBP1 RBM17 RPS7 RRP1 SFT2D2 TAP2 TIMP2 TMEM119 TPX2 TSPAN13 TUBA1C YBX1
Column: 41467_2024_54182_MOESM1_ESM.pdf-21-gene_4

Genes (109): ACTB ACTR3B ALDH4A1 ANLN AP2B1 AZGP1 BAG1 BBC3 BCL2 BIRC5 BLVRA BUB1B CALM2 CCNB1 CCNE1 CCNE2 CDC20 CDC42BPA CDC6 CDCA7 CDH3 CENPA CENPF CEP55 COL4A2 CXXC5 DCK DHCR7 DIAPH3 DTL EBF4 ECT2 EGFR EGLN1 ERBB2 ESM1 ESR1 EXO1 EXT1 FGF18 FGFR4 FLT1 FOXA1 FOXC1 GAPDH GMPS GNAZ GPR160 GPR180 GRB7 GSTM1 GSTM3 HBB IGFBP5 IL6ST KIF2C KRT17 KRT5 LIN9 MAPT MCM6 MDM2 MELK MGP MKI67 MLPH MMP11 MMP9 MS4A7 MTDH MYBL2 MYC NAT1 NDRG1 NEK2 NMU NUSAP1 OAZ1 OXCT1 PGR PHGDH PITRM1 PRC1 PTTG1 RAB6B RACGAP1 RASSF7 RBBP8 RECQL5 RFC4 RPL37A RRM2 RTN4RL1 RUNDC1 SCUBE2 SFRP1 SLC2A3 SLC39A6 SLC7A5 STC2 STK32B TGFB3 TMEM45B TP53 TSPYL5 TYMS UBE2C UBE2T UCHL5
Column: 41467_2024_54182_MOESM4_ESM.xlsx-Supp_Data_4-Supplementary_Data_4_Prognostic_signatures_with_well-predicted_expression_values_in_breast_cancer

Genes (272): ABCA12 ABCA3 ABCC8 ABCG1 ABCG2 ACAT2 ADAMTS13 ADCYAP1R1 ADD1 ADGRA3 ADORA3 ADPRH AGGF1 AGTR1 ANG ANK2 ANKRD27 APLF ARPC1A ART3 ASTN2 ATP6V1E2 ATRIP ATXN7L2 B3GNT4 BANP BATF3 BCL2L1 BCL2L14 BIN1 BTBD2 C4A C5orf34 C8G CACNA1D CACNA1G CACNA2D2 CACNG4 CADM3 CBLN4 CCDC9B CCL23 CCNB1 CCT4 CD248 CD83 CDC6 CDC7 CDH1 CFAP44 CFAP57 CFD CHAC1 CHCHD3 CHI3L1 CHIC1 CHRD CILP CIP2A CLEC9A COL23A1 COL7A1 COQ9 CP CPLX1 CRIP1 CSGALNACT1 CSNK1E CSTA CTSW DCHS2 DDIT4 DNER DRC3 DYNC2H1 ECM1 EFNB1 EIF4E3 EME1 EMILIN1 EPHB6 EPHX2 ERCC6L ERO1A FAM222A FAM47E FANCE FBXO36 FCN1 FEM1C FICD FMO2 FOLR1 FRMD3 FSD1 FUT8 GABBR2 GALNT16 GATA2 GINS4 GIPR GJA1 GLCE GOLGA1 GPC2 GPRIN1 GUK1 HAUS3 HLA-DQB2 HMMR HOXA1 HSPB6 IGFBP7 IKBKB IL17D IL1A IL36R JOSD1 KCTD3 KIAA2013 KIFBP KLHDC7B KRT7 KYNU LCP1 LMNB1 LRG1 LRP12 LTBP1 LTBP2 MAB21L1 MAP1LC3C MAP2K7 MAP3K5 MEIS3 MFAP2 MFAP5 MMP12 MMP17 MMP3 MOXD1 MRPL37 MRPL39 MRPS27 MRPS5 MS4A2 MSH3 MTFR1 MTPAP MYLIP MYRIP NAA15 NANP NARF NCAM2 NCMAP NDRG2 NDUFS7 NEK10 NEK4 NFIX NLN NPC2 NPL NRXN2 NTRK2 NUP85 NUS1 OLFM2 P2RY2 PABPC4 PAICS PAK1IP1 PBK PCDH7 PCM1 PCOLCE2 PDIA5 PEBP4 PEX19 PEX7 PFDN4 PHF5A PIGV PIR PLCL2 PLEKHG2 PLEKHH3 PLK1 PLS3 PLXNB1 PODNL1 POLD4 POU5F1 PPM1J PRELID3B PSMC2 PSMD12 PTCRA PXDN RAB20 RAI2 RALGDS RASD2 RBP4 RFC2 RFX1 RGS2 RGS20 RHCG RIOK1 RMND1 RNF217 RNFT2 RPLP2 RPP25 RSPH1 RUNX1 SCD SCN1B SEC14L4 SEPTIN3 SFRP2 SGCD SHTN1 SIGLEC1 SLC15A2 SLC1A4 SLC25A33 SLC45A1 SMARCB1 SMC1B SOWAHA SOX6 SPAAR ST6GALNAC2 STARD13 STEAP3 STIP1 STK32B SYTL4 TBC1D7 TINAGL1 TLE4 TMEM200C TMEM45B TMEM97 TNFRSF21 TNFRSF4 TOMM70 TPBG TRIT1 TRMT9B TSPAN15 TTC12 TTC21A TXNDC15 UBE2E2 UBE3B UBXN10 UHRF1 UVSSA WDR86 ZC3H12C ZDHHC18 ZNF232 ZNF366 ZNF385A ZNF395 ZNF516 ZNF518B ZNF724
Column: 41467_2024_54182_MOESM4_ESM.xlsx-Supp_Data_5-Supplementary_Data_5_Gene_names_and_hazard_ratios_of_the_prognostic_signature

Paper: PMC11564640
